Gene lists read by software from the paper's tables and supplementary files (Rummagene). Names were converted to human gene symbols, whatever the organism studied; row order is not kept.

Genes (6): CD44, GAPDH, HAS1, HAS2, HAS3, HMMR
Column: ijo-48-03-0983.nxml--Gene
Caption: by 35 cycles (denaturation, 94°C, 1 min; annealing at optimised temperatures as given in **Table II**)  Nucleotide sequences, amplification sites, GenBank accession numbers, amplimer sizes and PCR reaction conditions for each primer pair are shownHAS1AntisenseHAS2HAS3RHAMMCD44GAPDH

Paper: PMC4750541
